Paper: PMC11633308
Source: Rummagene, which extracts columns of genes from supplementary tables. Genes are given as human symbols even where the study used another organism, and not in the table's order.

Column: NIHMS2025386-supplement-MMC3.xlsx-Table_S2_1-genes
Genes (1061): PRPS1 G3BP1 SPTBN1 SFPQ UCHL5 MIOS NUP93 RPAP3 CALR SEC16A SEC24A ALDOA BANF1 PPP2R1A RBM6 PRKDC TRA2B HADHB DPY30 VIM C1orf35 RNF214 TRIM28 PYGL EWSR1 SLC25A3 SDHA HMGB3 ELAC2 EIF4G1 CFL1 EIF4B RBM8A OBI1 MIF CKAP4 GRHPR RBM25 POLR2B POLRMT SLC25A11 MAEA RAB2A ACTR2 TSN RBBP7 SLC25A10 MAP4 PPIB WDR6 DNAJA1 RAB6A PDIA4 PRDX4 HNRNPH2 DDX39B ALDH18A1 PKM DCTN2 RRM2 CAPZB CYB5R3 ETFB ABCF1 EZR H1-10 SRRM1 RPL18 CPOX POLDIP3 ATP5PO LMO4 SMC4 SRSF1 HNRNPF ATP5F1C SRSF6 PRPF8 PFN1 RFC4 MTPN MAGOHB VAT1 TIPRL DNAJC8 PDHB PCM1 P4HA1 CSE1L ETFA FOXC1 PLK1 SF3B3 H1-2 EIF3E ACOT7 NARS1 PSMD11 RBBP4 PSMB5 KDM1A HK2 TLN1 NFRKB EMD TAGLN2 HSPA8 RAP1B CAPZA1 MCCC2 RPSA MYH9 PRDX5 RCN2 DDX21 RARS1 AK4 ZBTB10 SDHB U2AF2 CCT5 LMNB1 CNOT6 HNRNPA0 PUM1 NANS MYO5B SPAG9 TCERG1 EIF2S2 PTBP1 KHSRP CUL4B VPS35 SF3B2 TFAP2A RPA3 ACAT1 ATXN10 TFCP2 EIF3H PAXX DNM2 TXN G6PD GRB10 PCNA HERC2 NUFIP2 RCC1 GSE1 VCP CSNK1A1 ACTG1 RMI2 UBP1 RPS15 ZNF106 PABPC1 DNAJA2 HSP90AA1 SPTAN1 RBPMS2 HNRNPA2B1 MTA2 CNBP RCC2 DHX15 EEF1B2 CPSF1 BCAP31 RPS19 MYH10 APRT COQ8A SLC25A5 RPS6 RPL32 RANBP1 ECI2 UBE2O STIP1 SUPT16H IDH2 BCKDHA SAP18 IQSEC1 CAD WRNIP1 LARS1 CSTF2 HNRNPAB DPYSL2 RPS15A PRKAR2A PSAT1 FUBP3 HADHA HSD17B4 TKT HNRNPR ZNF609 UROD PGD PAFAH1B2 RAB14 RPS16 RPN1 PTMA GLOD4 EIF3G RPL19 SEC24C RCOR1 AMOT EIF3M SRSF7 NIT2 KHDRBS1 RPL7 MSH6 SNRPD1 GSTO1 TMPO FIP1L1 KCTD3 AP2A1 TARS2 NKRF PRDX1 AKR1A1 DDX17 GIT1 CDC73 PGAM1 TOMM70 TNRC6A TRIP13 IARS2 PSMB1 HSPA4L EIF4G2 HMBOX1 AKAP8L NEURL4 XRCC1 ETAA1 MYBBP1A PSMD13 ACSL3 C1QBP NOP2 PGM1 CDKN2A CCT4 DNM1L WDR77 CNOT1 RUVBL1 YWHAZ CRKL WDR5 WDR1 PCF11 CPSF6 PMPCA HMGCS1 ARCN1 PCBP2 TP53 GID8 DDX41 CCT6A SAE1 DARS2 G3BP2 SUGP2 POLDIP2 KEAP1 RPS18 CCDC47 PRPF40A DHX30 RERE SCRIB DNTTIP1 CNOT2 MTAP FKBP4 HK1 RPS7 HDLBP IDH1 PBX2 HMG20A HOXB9 DDX19A DDX5 CARM1 LIG3 RPS12 ACTR5 XRCC6 RPA1 SEC23A MCM3 IRS4 SUPT5H USP9X URI1 SMU1 ZNF24 GPI RPL18A INO80 KPNA2 BLVRA PSMC4 KPNB1 AIP PLS3 STRAP RPL9 FSCN1 CNOT7 RAB1A PLIN3 SF1 WDR59 CIAPIN1 RRP1B PDCD5 SEC31A HADH PITRM1 DDOST RNPEP FABP5 OTUB1 CTPS1 ALDH2 SSRP1 CACYBP SNRPD2 UPF1 YWHAG CTNND1 SSBP3 CLP1 FKBP15 SON TARDBP HDAC1 ALYREF PPP2R2A RECQL ATAD3B GATAD2B ECH1 RPL36 CNOT6L SND1 TRA2A ANP32A MPI ANLN HINT1 FKBP3 PRDX6 RBM26 ISL1 ALKBH5 GAPDH SEC23IP PGAM5 ZFHX4 CNOT3 EIF5B PDLIM1 CHD4 PSMD12 LDB1 CPSF3 ESD LRRC40 UPF2 TPR CEP170 AIFM1 CAPRIN1 ATXN2 PFKM NDUFS1 BOLA2 SMC2 ATAD3A ANXA6 RPL14 TNPO1 SFXN1 BLM SRPK1 RBM14 RPL37A RANBP2 RO60 PRDX2 CCT7 ERP44 RREB1 YBX1 NUP155 AKR1B1 RANGAP1 PARP1 AK2 ABCD3 DHX9 PRKRA CNOT8 H4C1 HNRNPH1 MCM6 VARS1 KIF11 SF3A1 NCBP1 SSBP4 PPM1G RBM17 PSMC1 PSMA4 FMR1 TECR ASNS SFSWAP CDV3 RPS11 STOML2 CHERP N4BP2 RPL15 ENO1 TCOF1 RRM1 SNW1 MAPK3 CDK2 EIF3F PSMC3 EEF1G NUCLEOLIN LDHB DCAF7 HNRNPUL1 DPCD HAT1 RPL13 TRAF3 PHB2 LARP1 SSB NONO SUCLG2 TPT1 EIF3A PSMD8 RPL10A SRI CBR1 CS YWHAH CDC5L LMNA ERO1A HNRNPU SHMT2 ABCE1 HSP90AB1 AKAP8 RPS5 MDH2 WDR24 CA2 PRMT5 CCT8 PARK7 RAD23B PHGDH PFAS ACADM RPN2 SCYL1 NAP1L1 DUT PPAT PRRC2C EPRS1 PHB1 ILF3 NCAPH SERPINH1 PCBP1 RPLP1 GMPS PTPN11 ETV6 GSTP1 SMC3 RPL23A HSD17B10 NT5DC2 RPL3 RPS2 RUVBL2 UCHL1 ADSS2 GRPEL1 ACLY DLAT NAMPT RBM12 ATP6V1A NPM1 ATP1A1 SH3GL1 TCP1 LONP1 DYNLL1 RPL10 LAP3 GART CTTN MAGED1 PRPF31 PIH1D1 POLR2E ISL2 SOD1 GFPT1 WDR45 JUN SF3A3 UBA1 GAPVD1 BSG TLE1 SNRPD3 CNOT12 MEIS1 JUP RRBP1 EIF4A3 HSPH1 CCT3 SUCLG1 XRCC5 FH ATP5F1B FARSB DYNC1I2 CBS SBDS HNRNPM EEF2 AP2B1 DCP1A PSMA6 KIF7 FXR1 FUS ANP32B PDHA1 ATP5MG MCM4 DDX46 TOP3A PEBP1 RPL5 NDRG1 RPS17 FAM120A FLNA PSMA7 NUDC LUC7L2 VDAC3 ACBD3 PSMD6 COPB2 CNOT10 PNP ALDH1B1 GPATCH8 UQCRC2 EIF3D HSPD1 MATR3 SORD PYCR2 IMMT GDI1 KIF22 PSMD2 CTBP1 SF3B1 ACACA ERLIN2 OGT PAFAH1B3 HMGB2 DNAJB1 NBN SEH1L COPA SEC13 EDC4 PNN PSMD1 CHD7 FUBP1 GLRX3 PSMC5 TUBB2B ERH HCFC1 DBT PGLS CDC20 AARS1 RNPS1 ATP5PD SRSF9 PFDN2 UPF3B GOT1 ILF2 TBCA LETM1 IARS1 HOXA11 RPS4X PARP2 FHL1 SRSF10 AIMP2 MYL6 POLD1 HNRNPD SRRT PFDN6 EIF4H YWHAB UBA2 CREBBP PRKCSH BTBD3 YARS1 PPA1 KMT2D NUDT21 CLTC UGGT1 ACTR1A RACK1 BCLAF1 DR1 NSUN2 POLR2A LRRC59 GSPT1 RPL7A EIF6 HSPE1 RPS8 PLCG1 RSRC2 RPL31 DCTPP1 VDAC2 PRPSAP2 ALDH7A1 CLUH MCMBP DDB1 MSN RPL38 FXR2 PPIA WDR33 CHORDC1 GRB2 RPA2 SMARCAL1 CANX FECH DFFA GGCT BUB3 NOLC1 TFAM CKAP5 IGF2BP2 CLK3 CAP1 PSMA2 RPL27 TNRC6B VRK3 NSF DOCK7 PRDX3 FLNB PSMA3 GTPBP1 HNRNPL SRM CPNE3 TALDO1 FBL ARHGDIA PCMT1 MAPRE1 RPS3A SMAP2 PABPC4 PFKP RPL11 CCDC124 PFKL MTHFD1 NPEPPS TRIM27 MARCKS CASC3 NAT10 TPI1 RPS9 WDCP CPSF2 MTREX PAICS RPS3 FANCM BCL9 SACK1H IMPDH2 DDX1 SERBP1 PYCR3 AKR7A2 PSMD7 IGF2BP3 BPNT1 WTAP SRSF11 HYOU1 MAT2A SATB2 RPL12 CDC37 RPS23 HSP90B1 COPS4 UQCRC1 SRP68 SRSF5 ATIC DYNC1H1 PUF60 PGRMC1 ANKHD1 RBM15 MSI1 SRSF3 ZNF281 GCN1 SMC1A RPS13 TSLIG3A SLC25A6 ATP2A2 DYRK1A PYCR1 CSK PSMD14 CHMP4B HDGF EIF3L UBN2 USP7 CTBP2 EIF3I RFC2 SSR4 RTRAF KMT2C DARS1 COPB1 PSMB4 PHF5A ELAVL1 GANAB NOP58 SYNCRIP AIMP1 TRAF2 HARS1 ATP5F1A MORC4 API5 MIDEAS FARSA VDAC1 PSMD3 LTA4H PKP4 PSME1 NTPCR OLA1 IDH3A CAPZA2 ATP5PB PDCD6 EFTUD2 CPSF7 PSME3 TBK1 COX5A FDPS EIF2S1 HELZ RBM39 PAFAH1B1 GPX4 IQGAP1 HBS1L NOP56 ACIN1 PA2G4 EDC3 PRMT1 MCM7 GDI2 DTYMK RPL27A PSMD10 TMED9 PDIA6 RPL6 ANXA5 LUC7L3 PRC1 SUGP1 IPO5 KIF2A APEX1 ETF1 SACK1B NCAPD2 IGF2BP1 PSMB3 GLO1 VCL BAG2 OAT PRRC2A IDH3B IPO9 MDH1 BCKDK PIP5K1A PRPF38B TFE3 ARHGEF7 ACTL6A FASN ANXA7 SRRM2 CSDE1 RPL22 LRRC47 HPRT1 RPL4 MYO6 FUOM RPL24 LDHA HNRNPC RANBP9 ASNSD1 UBE2L3 PDCD6IP SNRNP70 TIMM50 ADAR MAP2K2 MRE11 FAM184A RMI1 EEF1D ELOB UBAP2L UBN1 RAN LEMD2 CLIC1 OTUD4 RAD50 DSP GIGYF2 RPS27 PSMC2 RTCB TPM4 HNRNPA3 TRIM21 PDIA3 DLST PKP2 ARMC8 STK3 CAND1 TCEA1 PPP1CA RPS24 EPB41L2 TUBB4B SUN2 PPA2 YWHAE YEATS2 SEC23B ZNF277 TRAP1 GOT2 ACTN4 RPL26 RPL21 MAP7D1 YTHDF2 RHOA ADSL AHCY CCT2 ZC3H18 SALL1 RPS21 SAMHD1 CNOT11 HSPA4 RAB11B PSMA1 ATXN2L ALDH9A1 XRN2 PITPNB MTA1 PPFIA1 PSMC6 THRAP3 PTGES3 DNAJC7 RFC1 XPO1 RPL28 U2SURP HSPA5 NAA15 KARS1 HSPA9 RPL30 RFC3 CCAR2 TUBB ATG2A PRPF19 RPS25 RPS14 KCTD20 HUWE1 RCOR3 P4HB ZYX DLD TANK SEC24D HNRNPK ACTN1 YWHAQ BZW1 RPL8 RNH1 TTLL12 LRPPRC LENG8 MAGED2 BCOR PRRC2B DIS3 CLINT1 SEC24B AHSA1 PPP5C ECHS1 PGK1 SLC3A2 ACO2 NASP MTHFD1L ADH5 TARS1 STMN1 CABIN1 RCN1 SRP72 GMDS USP5 PSMA5 TUFM RAB7A CALU CUX1 KIF5B USO1 HIRA RPL23 FEN1 RBMX AP2M1 HDAC2 TXNDC5 RAVER1 EIF3B KTN1 RAC1 NACA WDR26 GSTM3 SNRNP200 EIF4A1 IPO7 DDX6 GTF2I WRN HOXD13 HDHD5 SNX2 ZNF473 CNOT9 ARF4 WARS1 COPG1 RPLP2 UBE2M SRCIN1 CKB PSMB2 GPHN LHX4 SNRPA1

Column: NIHMS2025386-supplement-MMC2.xlsx-background_info-name
Genes (113): ARIH1 RNF20 CISD1 PAN3 NDUFS6 ZMAT2 ZC3HC1 RYBP DTX3L NUFIP1 ZNF770 ZCCHC9 ZRANB2 ZC3H8 RBM5 ZNF277 CDCA7 CNOT4 ZCCHC10 MCM10 TRIM28 PHF7 CISD2 RNF31 FUS TRMU ZNF317 TRIM2 RBBP6 ZCWPW1 ZNF800 USP44 ZNF184 YAF2 ZMAT3 RNF41 UBR7 PRR3 G2E3 ZXDC LIN28B LYAR ZC3H7A ZNF169 MAZ ZMAT5 RC3H2 RBM4B NR5A2 ZNF2 ZNF593 RNF113A APEX2 CPSF4 PIAS4 TTF2 MNAT1 PHF14 TAF15 TUT1 ZNF214 NR3C1 RNF214 ZFP37 U2AF1L4 CXXC1 ZNF354A BMI1 ZFP36L1 RNF150 U2AF1 SEC23B ZNF346 IGHMBP2 BRCA1 PCGF1 TRIP4 ZNF706 CNBP PML LITAF ZNF692 ZCCHC7 KDM5A USP39 MBNL2 GTF3C4 RNF43 WBP4 ZCCHC24 ZNF385C RNF26 ZNF16 SNRNP48 DZIP3 GIN1 ZIC3 ZC3H18 PHF11 ZNF22 ZCRB1 EGLN1 DDX59 ZNF473 ZNHIT3 IRF2BP1 REPIN1 ZDHHC5 ZC3H3 ZNF574 TRIM32 RFFL CTCF

Column: NIHMS2025386-supplement-MMC2.xlsx-shRNA_KD-Name
Genes (102): ZC3H8 RYBP TRIM28 LYAR ZNF317 RBM4B DDX59 RBBP6 ZNF214 TTF2 ZFP37 ZNF184 SEC23B RNF43 ZC3HC1 ZC3H7A PIAS4 U2AF1 ZIC3 EGLN1 PRR3 LITAF ZNF385C CISD2 CNOT4 ZNHIT3 ZNF770 ZNF2 KDM5A MBNL2 CNBP DTX3L ZNF277 RNF41 ARIH1 PAN3 ZCCHC7 DZIP3 SNRNP48 ZMAT5 ZCCHC9 RNF113A ZDHHC5 TRIM2 REPIN1 ZCCHC24 MNAT1 ZMAT2 ZNF354A CPSF4 USP39 RNF150 TUT1 ZCCHC10 ZNF22 ZNF169 ZNF593 CXXC1 TRIP4 CISD1 U2AF1L4 USP44 TRIM32 PHF7 ZC3H3 NDUFS6 ZRANB2 TAF15 PML NR3C1 UBR7 YAF2 WBP4 IRF2BP1 CDCA7 ZC3H18 PHF11 PCGF1 ZXDC RC3H2 ZNF16 ZNF346 TRMU RNF214 ZCWPW1 NR5A2 FUS GIN1 ZCRB1 RFFL APEX2 BMI1 ZFP36L1 RNF26 MCM10 RNF20 ZNF800 NUFIP1 ZMAT3 PHF14 ZNF706 RNF31

Column: NIHMS2025386-supplement-MMC2.xlsx-orfeome-Symbol
Genes (43): ZNF317 RNF113A ZNF277 ZC3HAV1 BRCA1 ZNF706 LIN28B ZNF593 ERI2 MAZ FUS ZMAT5 APEX2 MBNL1 CPSF4 NANOS2 RNF14 TRIM55 ZC3H3 ZNF22 GTF3C4 ZNF2 CNOT4 IGHMBP2 CISD2 ZFP36L1 ZNF574 SNRPC CNBP SALL4 CTCF PHF7 WBP4 CPSF4L ZNF800 ZMAT3 TEX13A RBM5 GIN1 U2AF1 CISD1 G2E3 ZNF473

Column: NIHMS2025386-supplement-MMC1.pdf-3-ZFP
Genes (20): FUS CNOT4 MAZ G2E3 MBNL1 ERI2 BRCA1 CISD1 PHF7 NANOS2 CNBP CISD2 CTCF CPSF4 GIN1 GTF3C4 APEX2 CPSF4L IGHMBP2 LIN28B

Column: NIHMS2025386-supplement-MMC1.pdf-4-RBM5
Genes (22): TRIM55 ZNF317 RNF14 ZC3HAV1 ZMAT5 U2AF1 ZNF574 ZNF800 ZNF277 ZNF593 RNF113A SNRPC ZNF706 SALL4 ZNF2 ZNF473 ZMAT3 ZFP36L1 TEX13A ZNF22 ZC3H3 WBP4
